Source: Rummagene, which extracts columns of genes from supplementary tables. Genes are given as human symbols even where the study used another organism, and not in the table's order.

Genes (55): HES1, MYC, INPP5F, FOSL1, GDF15, RND3, SLC43A3, DUSP4, TNFAIP3, TFAP2C, DUSP6, SPRY4, HSPA6, SH2B3, PHLDA2, PMAIP1, PPARGC1A, VDR, ST8SIA1, MAFF, MIA, B4GALT6, HMGA2, SEMA4C, CD63, MAGED2, IER3, SERPINE2, MRPS6, MANSC1, DAD1, SPRY2, ETV5, SPRY1, HAS2, NDUFB2, STON1, SEMA3C, CCND1, SLC16A6, HUS1, SEMA6A, CSPG4, ELK3, LRPAP1, GUSB, ARPC1B, S100A13, IER2, SLC20A1, EGR1, SPRED2, ETV1, ID2, STK17A
Column: elife-16432-supp2.docx-0-Gene_ID
Caption: including TCGA. We have included this analysis for the reviewers for review purpose as **Supplementary file 2**  Analysis of MAP kinase regulated and BRAF-signature genes for correlation with BRAF/NRAS/NF1 mutation status using melanoma TCGA dataset.DOI: http://dx.doi.org/10.7554/eLife.16432.032

Genes (248): C3, IL24, IFIT2, HLA-B, TNFAIP3, KLF4, KLF9, NAB1, COL4A1, IFIT1, MEDAG, TGFBI, FBLN2, EREG, CSF2, HERC5, KYNU, IL6, LAMA5, C1R, HES4, TMEM158, PITPNC1, COXFA4L3, APCDD1L, TSPAN9, NAMPT, FST, SERPINE2, CEBPD, CD82, CSF3, IER3, OAS3, HLA-C, CASP1, SLC15A3, TIMP1, IRF7, TNFRSF21, CST3, VCAM1, SH2B3, TAPBP, RSAD2, PAPPA, USP18, DHX58, ABCA1, SPOCK1, STAT1, BEX1, ACTG2, TSKU, ISG15, IFITM3, TAP1, IFI44L, IFIT3, IFIH1, COL7A1, SH3PXD2A, TMEM132A, PSMB8, GBP2, TOM1, IFITM1, FAP, CSRNP1, ITGA1, IFI27, SOD2, SLC25A37, C1QTNF1, DCN, KRT81, QPCT, LAP3, CFB, IGFBP3, CXCL1, PARP9, EDNRA, BDKRB1, LRRN3, RSPO3, NINJ1, GPR68, CDKN1A, P4HA2, CNIH3, PLAU, MMP1, B2M, HELZ2, IRAK2, PCDH7, LMO4, DHRS3, BST2, PARP12, CXCL10, CXCL8, HLA-A, MLLT11, RGS2, GPAM, DUSP4, SCG5, CCL20, EGR1, IL11, SH3KBP1, ISG20, TYMP, ANKRD29, DUSP6, ANPEP, SAMD9L, OASL, EPSTI1, DNER, CH25H, CD68, COL5A2, SRPX, ITGA2, TNIP1, CDCP1, TENT5A, ABHD17C, STAT2, ARID3A, TRIM22, PMEPA1, STMN3, DRC10, IRF9, ITPKA, COL10A1, TGM2, ZC3H12A, HTRA1, CABLES1, TMEM51, IGFBP5, CEBPB, C1S, TFPI2, DDX60, HFE, GBP1, HERC6, CCL5, PNKD, SLC1A3, PMAIP1, TRIB3, UBE2L6, MX2, CXCL2, GABARAPL1, COL6A2, UCN2, PLAAT4, PID1, ABCC3, SLC22A23, REC8, MMP3, HLA-G, TNFAIP6, PTGES, CCN4, PHLDA1, MX1, IFI6, GPNMB, DPYSL3, S100A3, LY6E, RUNX3, GAS1, COL6A1, GNG11, SLC25A24, MDK, FPR1, ITPRIP, IFI44, XAF1, LIF, PTGS2, NFKBIZ, GFPT2, RHOB, TNFRSF19, RASD1, HAS1, PFKFB4, NFKBIA, S100A4, PTPRE, OAS2, GPR183, NBL1, SLC22A4, NTSR1, SAMD9, GLIS3, TNFRSF1B, RAB31, CRIP2, CHST15, NR4A2, PLSCR1, C1orf198, AKR1B1, TRIB1, FHOD3, CEMIP, SLC39A8, PSMB9, PARP14, OAS1, SLC16A6, H1-0, IFITM2, IL1B, DDIT4, LGALS3BP, BHLHE40, CCL2, VEGFA, HLA-F, SMOX, CXCL5, IFI35, NDRG1, AGRN, PRRX1, ANGPTL4, STC1, CXCL6, EIF2AK2, SH3PXD2B, THBS2, UBA7
Column: elife-16432-supp1.docx-0-Gene_Symbol
Caption: fold-change >2.0 in MEL-ST/NRASQ61K cells compared to MEL-ST cells with an empty vector control (**Supplementary file 1A**)  Files related to microarray analysis and tables for reagents.(A) List of genes that are significantly upregulated (p<0.05, Fold-change = 2 fold or more) in NRASQ61K expressing MEL-ST cells. (B) Fold change (FC) for significantly altered genes (p-value<0.05) in YUGASP cells expressing IFI6 shRNAs. (C) Biological pathway enrichment analysis report. (D) Primer sequences for RT-qPCR analysis; clone ID and catalog numbers for shRNAs (Open Biosystems); antibodies used; source and concentration of chemical inhibitors used.DOI: http://dx.doi.org/10.7554/eLife.16432.031

Genes (166): ORC6, DTL, E2F2, IFI6, GANAB, SPRY4, BMP1, UHRF1, MELK, NAV2, PRADC1, MCM10, GAS6, FANCD2, VCX3B, MSH6, P3H2, CDK1, LDLR, NUSAP1, SOX2, TYMS, FAM20C, VCX, CEP15, TNFRSF12A, CDH19, FBXO5, CCNF, CD96, HAT1, CDCA8, SELENOP, VCX3A, KIF20B, COL5A1, RAD54L, SPOCK1, PRR14L, STC1, LRRC8A, RHBDF2, DPYSL2, SPANXB1, DSN1, DEGS1, CELSR3, CENPM, MCM3, NREP, RAD51AP1, PTPRF, CDC45, MGST1, H2AC18, AXL, PLK4, UBE2T, APOD, IGFBP5, LDOC1, PCLAF, BEX1, TF, ST6GALNAC2, TMTC1, SMC4, OLFML2B, CCDC77, TMEM97, PRIM1, IARS2, SNRNP70, HLA-DRB5, ELP2, NUAK1, TMSB4X, BASP1, DNER, SLBP, PMEPA1, SCG2, DONSON, SPC25, COX5B, CENPA, KLF6, MCM6, EXO1, CCN2, DKK3, ZWILCH, POLA1, EFEMP1, PKMYT1, PTPRR, POLA2, COL18A1, RAD51C, STX16, IRF2BP2, LAMA5, KPNA2, PMEL, CACYBP, MXD4, SPANXA2, FOXD1, TUBB2B, HLA-DRA, IL1B, CNTNAP1, RFC4, SPANXA1, CCNE1, IL13RA1, STMN3, MECOM, FAM111A, GINS2, PINK1, ACTN1, PLSCR3, KLRC3, TOX2, NCAPG2, RRM2, CPN1, PODXL, CPE, AURKB, LEMD1, PPIC, RGS1, LOXL4, TBL1X, IL13RA2, SLC35F2, CTSD, SH3BP4, CKS1B, MSX1, FAM9C, MNS1, MRAP2, ATAD2, CAMK2N1, AIF1L, GINS3, KIF4A, ZWINT, MXRA7, TRIM51, ENG, HIPK2, DENND2A, CTNNA1, CADM1, SPANXC, HMGB2, SERPINA3, FEN1, TCN1, LARP6, FGFRL1, RNASET2
Column: elife-16432-supp1.docx-1-Gene_Symbol

Genes (39): E2F8, LDLR, E2F3, ZWILCH, DSN1, E2F5, MX1, NCAPG2, FOSL1, MCM3, FBXO5, PKMYT1, FANCD2, E2F4, CDK1, SMC4, IFI27, NF1, CCNE1, IFI6, TYMS, H2AX, MCM10, CKS1B, CDC45, SPRY2, SPC25, E2F2, E2F6, KPNA2, NRAS, CENPA, E2F1, ORC6, AURKB, DUSP6, E2F7, STAT1, ETV5
Column: elife-16432-supp1.docx-2-Gene_symbol

Paper: PMC5031487
